Paper: PMC8892674
Gene lists read by software from the paper's tables and supplementary files (Rummagene). Names were converted to human gene symbols, whatever the organism studied; row order is not kept.

Column: ao1c05517.nxml--formula
Caption: of 18 000 rpm (equivalent to 36 288 g) for a duration of 20 min.20,39**Table 4**  Preparation Conditions of Different JCNPF1F2F3F4F5F6F7F8F9F10F11F12F13
Genes (10): ATP5PF F10 F11 F12 F2 F3 F5 F7 F8 F9
